Paper: PMC7363985
Gene lists read by software from the paper's tables and supplementary files (Rummagene). Names were converted to human gene symbols, whatever the organism studied; row order is not kept.

Column: fphys-11-00763.nxml--Abbreviation
Caption: expression of myeloperoxidase (MPO) in Vegfr2Y949F/Y949F heart lysates compared to wild-type (Figure 3D; see **Table 1**)  Expression of inflammatory markers estimated from Proseek Multiplex CVDI assay on heart lysates after myocardial infarctionCD40LGal-3MPOβ-NGFMBCTSDITGB1BP2Dkk-1HB-EGFFABP4FS
Genes (6): CD40LG, CTSD, FABP4, ITGB1BP2, MB, MPO
